Paper: PMC7201075
Source: Rummagene, which extracts columns of genes from supplementary tables. Genes are given as human symbols even where the study used another organism, and not in the table's order.

Column: fphar-11-00533.nxml--Unnamed_0
Caption: our arrays many genes of the TGF-β pathway, which we later confirmed by PCR (**Table 2**)  Induction of TGFβ pathway or p53 pathway genes by COX-2 overexpression or PGE2 treatment in HT-29 colon carcinoma cellsTGFB1TGFBR1TGFBR2SMAD1SMAD3SMAD5SERPINE1EDN1ID1ENGCTGFp53 pathwayTP53MDM2CDKN1ATGFAGADD45PCNABAXFASLTSP1
Genes (19): CA9, CALD1, CCN1, CXCL2, CXCR4, DDIT3, DUSP10, DUSP4, FGFR4, KLF4, MMP7, NEDD9, NFAT5, NR0B2, PDCD4, PTGES, PTGS2, REG4, TACSTD2

Column: fphar-11-00533.nxml--TGFβ_pathway
Genes (19): BAX, CCN2, CDKN1A, EDN1, ENG, FASLG, GADD45A, ID1, MDM2, PCNA, SERPINE1, SMAD1, SMAD3, SMAD5, TGFA, TGFB1, TGFBR1, TGFBR2, TP53
